Source: Rummagene, which extracts columns of genes from supplementary tables. Genes are given as human symbols even where the study used another organism, and not in the table's order.

Genes (33): RAG1 LRBA NCF1 AIRE CTLA4 ATM LIG4 IL2RA SGPL1 WAS DNMT3B SPINK5 IL12RB1 AICDA CFH IL6ST BTK DOCK8 ACP5 ADA2 MVK PEPD GATA2 C3 FCHO1 PSTPIP1 TBX1 FOXP3 CASP10 C1QA CFI DCLRE1C SMARCAL1
Column: v1.xml-Table_2-Genetic_defect

Paper: PMC13811944
